Paper: PMC12222841
Source: Rummagene, which extracts columns of genes from supplementary tables. Genes are given as human symbols even where the study used another organism, and not in the table's order.

Column: 41598_2025_5881_MOESM1_ESM.pdf-9-Unnamed_0
Genes (11): CCN2, VEGFC, CD24, TGFB2, NTN1, PPBP, CDH4, PLAT, HGF, PLAU, HLA-A

Column: 41598_2025_5881_MOESM1_ESM.pdf-9-PBK_KO_challenge_GLYAT
Genes (41): TTR, PPARA, MMP13, ANGPT1, ANGPTL3, KRT8, MMRN1, SKIDA1, APOC3, ITIH2, ACSM3, AGXT2, CYSLTR1, KYNU, GYS2, EMP1, CCN4, SECTM1, ESM1, TRIB3, HAO1, GCKR, GDF15, PCLAF, PRODH2, SESN3, GEN1, ELOVL2, VEGFC, ACSM1, CD5L, GC, FABP1, NR0B2, CXXC5, ECT2, BRCA1, EDN1, SERPINA1, APLN, CCNA2

Column: 41598_2025_5881_MOESM1_ESM.pdf-9-FPR2_GABBR1_CCR2
Genes (43): SELP, ACVR2A, SDC4, GPR65, ESAM, ITGB4, CCR3, ITGB1, IGF1R, P2RY12, ITGB3, IGF2R, NECTIN3, ITGAV, KDR, UNC5A, DLG1, ITGA4, ITGA2B, INSR, LRP1, LDLR, ACVR1, ESR1, SDC2, ITGA3, P2RY14, PTCH2, DDR1, F2R, INPP5K, LPAR6, BMPR2, P2RY13, P2RY1, TSKU, LYVE1, CADM1, EDNRB, PTCH1, LPAR4, LGR4, ITGA9

Column: 41598_2025_5881_MOESM1_ESM.pdf-9-ligands_Fig_5b_and_corresponCd3iAnRg1_C5AR1ACKR3
Genes (23): CCR5, ACKR1, NOTCH1, NEO1, P2RY12, PROCR, S1PR4, P2RY13, CD44, SDC2, PTCH1, ACVR1B, VCAM1, PTCH2, ACKR4, TGFBR1, UNC5A, GLG1, SELP, THBD, SELPLG, NOTCH2, ITGAM

Column: 41598_2025_5881_MOESM1_ESM.pdf-9-CCR7C5AR1ACKR3
Genes (36): IGF2R, NRP1, CCR5, PTCH1, CNR2, S1PR4, FGFR3, TBXA2R, CCR2, ITGA9, ACKR3, F2R, FPR1, ITGB2, LPAR5, LYVE1, GPR65, CYSLTR2, P2RY6, SDC2, LRP6, CD44, FLT4, C5AR1, LRP1, P2RY12, LPAR4, CD200R1, CYSLTR1, KDR, EDNRB, LPAR6, S1PR2, CCR3, P2RY1, C3AR1

Column: 41598_2025_5881_MOESM1_ESM.pdf-11-IGF1
Genes (7): ANGPTL3, APLN, TTR, PPBP, NTN4, EDN1, VEGFC

Column: 41598_2025_5881_MOESM2_ESM.xlsx-Table_1_4-Comparison_3
Genes (26): ME1, ACOX1, DBI, APOA2, FABP5, PLIN5, APOA1, SCD, PLTP, FABP4, HMGCS2, FABP1, ACAA1, CYP8B1, EHHADH, APOC3, GK, ACOX2, FABP2, ACSL1, SLC27A2, SCD5, LPL, SLC27A6, PPARA, SCP2
